Paper: PMC9366155 (part 1 of 2)
Gene lists read by software from the paper's tables and supplementary files (Rummagene). Names were converted to human gene symbols, whatever the organism studied; row order is not kept.

Column: Supplementary_Data8.xlsx-GeneSymbol-Table_SVII_Upregulated_miRNAs
Caption: two groups using TargetScan Human7.2 and Funrich software 3.1.3 (Fig. 3A; Tables SVI and **SVII**)  Supporting Data
Genes (847): ARHGEF7, PDPR, USP6, DPH1, SKIDA1, GPR157, RAMAC, PXMP4, SENP2, GXYLT1, ZNF710, YPEL2, GPCPD1, EFHD2, IVD, PARD6B, GREB1L, INPP5A, PDGFB, GDPD1, UBE2I, P2RX1, LUC7L3, SAMD12, ZNF784, SOX13, SMUG1, EFCAB6, COX7C, VAPA, CASP3, DDI2, PEG10, LSM11, COIL, CADM2, NOVA1, GALNT2, NGF, CDIN1, VSTM5, PBX1, LIPT2, IDH2, GK5, PTPRF, CRCT1, FKRP, KLHL31, DOK6, ZNF641, PXT1, ETNK2, ASPNAT, HABP4, CYB561D1, ELAVL2, SMARCAD1, NIPAL4, ITGB3, NT5C1B, ZNF10, RRP1B, STIM2, CDCA8, GSG1L, AEN, AEBP2, DIAPH2, SLC6A15, ZNF341, SERINC4, ARHGEF15, B4GALT5, POU6F2, HDX, YWHAZ, CPEB2, HIC1, DCUN1D5, ACAP3, MRM2, RIMOC1, NXF1, CHSY3, LRIG3, PLD3, ARID3B, DDX19B, CRK, CTNS, FNIP2, PSORS1C2, SLAMF6, LOXL4, CCR7, BIN3, STEAP3, NEK9, KCTD17, CCL3L1, ETV3, CYP19A1, SLC2A12, CPD, SYNCRIP, CACNB4, ABCB9, RNF44, BTBD9, DUSP22, ATP2A2, WNK3, GHR, ULK2, AGO3, DNAAF9, PRKAA2, FCGR3A, MIEF1, SLC25A4, ICMT, POTEM, UBE2H, UHRF2, LIN28A, PTAFR, INSR, ESPL1, IL10, CBLL1, PPP2R2A, CD200R1, PCTP, DMP1, ITGB3BP, WDR37, RTCA, SPOCK1, IGDCC4, ZC3H3, IQCB1, TSHZ3, MYCBP, TTC31, COL4A2, BZW1, SLC35D2, RBMS1, ZC3HAV1L, BCL2L1, TET3, GALE, KPNA4, HIF3A, TMC8, CASKIN1, ATP8B4, RRM2, MED28, KCNC2, APBA1, SLC1A4, BCL7A, DUSP4, SEMA4C, CLDN11, ZNF516, ARRDC4, NDST2, IRS2, SNX13, VAV3, HAND1, CLIC4, SLC8A2, FBXO32, MIF, CCDC107, TEAD3, MLLT10, ATF2, AMER3, ATPAF1, KCTD9, TMEM154, YOD1, RUNX1T1, SPIRE1, HOXB1, LDB1, ERCC4, AHCTF1, SLC12A9, HSPE1-MOB4, BLOC1S5, MARS2, EPHA3, SMIM3, WASL, LIN7C, PLXND1, E2F6, NID2, HIC2, FIGN, HMGA2, GPATCH3, CBX2, GRPEL2, XKR7, CHD7, LCOR, EDEM3, COL27A1, VPS26B, FCGR3B, IGF2BP1, ZNF202, SMO, INTS6L, SCN4B, SEMA4G, SLC60A1, PPP2R5E, PKN2, DTX4, SPRED3, HAS2, ATG16L1, KLF9, CDV3, ABCC5, CSDE1, HOOK1, GNAL, UBE2G2, CYP2U1, DPYSL3, SGCZ, USP47, SALL3, VDAC2, CACNG4, PRKAB2, COL9A1, LRRC8B, CRTAP, XRN1, EOGT, WARS2, RNFT1, BRWD3, TRABD, SLC4A4, EMB, RASL10B, GATM, CLASP2, SAMD4B, CAPN3, ANP32E, MED20, ENTREP2, HBEGF, NAA20, SLC25A27, CRY2, RIOK3, MIB1, P4HA2, RPRD1B, RBFOX2, PSMB8, DUSP16, DUSP1, SIRAL2, CDKN1A, ASAP1, SEMA3C, SMC1A, ESRRG, COL1A1, TAB2, PARM1, ZNF275, SOX12, OLR1, ADAMTS5, DHX57, IGF1R, NEFM, ADRB2, PITPNM3, SYT1, PPP2R2C, SOCS4, TECPR2, CHUK, TSC1, HOXC11, AP1S1, BACE2, BMP5, TMPPE, AKAP6, NRK, RFX7, PMM2, ZBTB16, TSPAN18, RUVBL1, KCNK10, NEK3, LBH, CDH22, PLA2G15, SLC30A1, PALD1, PBX2, FZD4, TTL, PPARGC1B, ZNF697, RASGRP1, NHLRC3, MYNN, CCNY, COL4A6, TMEM143, COL10A1, XK, KIAA0408, OPN3, CPA4, ADCY2, GPR63, WNT9A, FBLN5, ATOSB, LIPH, ADAMTS3, SLA2, RICTOR, DCTN3, TGDS, PTPRU, RGS16, STIMATE, FRMD4B, ARL4D, ACVR1C, KCNQ4, TMEM255A, KCNC1, ZEB2, FSD2, SRSF6, PANX2, DPH3, RCC2, EPHA4, NEXMIF, UGCG, LIMD2, LIMK2, PRMT2IP, EIF4G2, NKD1, GK, ZNF451, SP8, MMP11, WDR82, GOLGA4, CDC25A, ORC5, LYVE1, SLC16A10, CDC42EP4, DDX19A, KCNN3, GYPC, HSD3B7, ZRANB2, KLHL23, PRDM5, PRR18, REEP5, SPINDOC, PLEKHG7, KLHDC8B, LIN28B, TNFRSF1B, ATXN1, RFX6, PCDH20, CACFD1, CEBPD, KCNJ11, ARHGAP20, FNIP1, KCTD21, KCNJ3, ELP1, KPNA1, ARL6IP6, TNRC6A, KPNA5, ZNF280B, PPP4R2, CALM1, ZNF391, PHOX2B, TGFBR3, TRANK1, DTX2, TARBP2, KLK10, PCGF3, RPUSD2, AHR, CDC42SE1, ZNF200, ARL5A, VSNL1, CALN1, ABCC10, ACOT11, ZMYM4, AMOT, BEND4, SLC25A32, TRIM71, CCNF, PDE12, BAG4, ACSL6, STAB2, SNX30, CDH5, RCN1, TMEM234, TMOD2, CFAP77, ACER2, SEC63, RSPO2, MOB4, CTDSPL2, C3orf62, RAB15, MAP3K1, FAS, COL24A1, TMEM65, BSND, OSTF1, TNFSF9, SLC6A1, AGO4, CEMIP2, KCTD16, SKIL, ANKRD46, ZBTB26, YWHAH, DCUN1D2, SULF2, TADA1, GAN, EDN1, RDX, IGF2BP2, HOXD1, ST3GAL1, SLC66A1, TLNRD1, SLC25A18, PBX3, HMGCS1, LRIG2, NME4, STRN, PPP1R16B, PALM3, ITGB8, ZBTB5, E2F2, LIMD1, SCN2B, SCD, STK40, DCAF15, CDK6, HS2ST1, KCTD10, UBE2E2, DNAJB9, GPR132, TMC7, PSMD11, RTL9, NKAPL, SLC30A6, SECISBP2L, RAB40C, THBS1, ZCCHC17, COL15A1, SENP5, GOLGA7, FZD3, PGRMC1, SLC6A5, ZBTB39, EEF2K, ABHD17C, CCL3, PRKAR2A, GPR62, MAP3K13, USP21, TSPAN4, MED8, GPR156, RNF7, APPBP2, OGT, CPEB4, TGFBR1, ARHGEF38, PLEKHO1, TMEM121B, POU3F1, CDC34, MBTPS2, ZCCHC3, RAP1GDS1, YBX2, DLST, CASP5, TBX5, SNF8, TMEM41A, ADRB1, C8orf58, TBX1, LRRC20, SALL4, GIPC1, GEMIN7, UFM1, IGDCC3, ERGIC1, SCN5A, OSR1, KIF2A, AIFM1, ADRB3, ZNF689, ADIPOR2, CCNJL, SHPRH, S100A8, PLXNC1, ACP3, NME6, CCDC144A, CANT1, TIMM17B, HOXA1, PLPP6, TBKBP1, POGZ, MXD1, ARK2C, GUCD1, SUCLG2, GLRX, IMPG2, CHRD, SEC16B, NSMCE2, ZBTB43, COL1A2, TMEM198, PIGU, KCNB1, SLC5A9, CDKN2D, IGLON5, TSPEAR, PI4K2B, CEP164, PLA2G3, TRIB1, GTF2IRD2, USP38, S100A2, ADAM12, TXLNA, PLEKHA8, GALNT15, ZNF583, RUFY3, HMGA1, CEP135, ADAMTS15, ATXN7L3B, IGF2BP3, TSC22D2, VPS52, PCDH19, CSRNP3, ISLR, C19orf47, DYRK1A, XKR4, SEC31B, PAPPA, RALB, ZFYVE26, ZC3H10, COL14A1, CTPS1, BTG2, KLHL13, DUSP9, STX3, TMPRSS2, SLC48A1, TMEM40, NT5C1B-RDH14, ISL1, ZC2HC1C, EGLN2, BCAT1, PEX11B, ASIC4, STRBP, GRID2IP, DLGAP4, ZNF70, ZFHX4, RAB11FIP4, ZPLD1, GPR61, PRDM1, STOX2, CLDN12, PRSS22, ELF4, ANGPTL2, FASLG, CERCAM, THRSP, MYORG, GDF6, SEC14L1, SLC5A6, IGSF1, KDM3A, GPAT4, PKIA, TP53, PLEKHH1, B3GNT7, ZNF774, RAG1, PIAS4, SLC52A3, VASH2, CCSAP, DAGLA, EVX2, ADAMTS8, ELOVL4, MEIS2, GALNT1, SMCR8, PMAIP1, CCL21, CAPZB, PDP2, BTF3L4, CCDC71L, RPL28, NAP1L5, HOXD10, KRAS, LINGO1, SLC9A9, DAPK1, SURF4, CFL2, PRRX1, SLC30A4, TRIM41, CHRNA7, ZNF879, HDDC2, GAS7, GABRA6, SREK1IP1, HTR1E, TMEM26, CHD2, CYP46A1, GNPTAB, COL9A3, KCNA1, NKIRAS2, WNT9B, HDAC4, RORC, RB1, GTF2I, S1PR2, SBK1, NRAS, PRPF38B, UBXN10, MEF2D, CD86, NPTN, MAPK6, SYT2, FAM135A, EXOC5, ALKBH1, ADAM15, TRIM17, IKBKE, SWT1, CCL7, FAM222B, ICOS, CPEB1, MGA, LMX1A, RGS17, LBR, SELENOI, STARD3NL, MSN, CLP1, ZNF473, FBXO28, MARCKS, PARP8, ADAT2, SPRYD4, IL13, SLC25A24, RNF144A, NXT2, CIT, CPED1, C3orf52, USP44, ZNF512B, LGR4, GYG2, APBB3, ARHGAP28, MED6, AFF2, DIPK2B, PIGA, SNAP23, DKK3, TTLL4, POLR2D, OSBPL3, ZBTB8B, KREMEN1, UTRN, YY1, CNTRL, RNF20, IL25, THRA, GALC, VSTM2L, MAP4K3, STX17, CPSF4, AMT, RAP1A, GCNT4, BACH1, CCND1, SH2B3, HECTD2, VGLL3, POTEG, MIOS, BEGAIN, FOXP2, THAP9, OSMR, AFF1, MTUS1, GNG5, CCL3L3, SNN, DPP3, NR6A1, AKAP19, MYO1F, RAI14, MYCN, PDHB, E2F5, ARID3A, CCNJ, FBN2, BLOC1S6, TMEM35B, DPF2, KIAA1958, TNIK, PPP3CA, SOCS1, MAP3K2, EMSY, LPGAT1, HMGXB3, RNF38, TARDBP, XKR8, DNAJB1, NPEPL1, BCAP29, EEA1, MDM4, RDH10, SPTSSB, GPR26, MARCHF9, ARG2, GPR137, SLC20A1, BZW2, ZNF605, SCYL3

Column: Supplementary_Data12.xlsx-Sheet_1-Unnamed_8
Caption: targets were next studied using KEGG analyses (Figs. 4 and S4; Tables SX and **SXI**)  Supporting Data
Genes (44): UGT2B4, KCNK2, GPLD1, ACVR2B, HSD3B7, GTF2H3, HTR2A, LLGL1, SAR1B, KPNA1, SRM, SMARCB1, PIPOX, GCM1, PTGFR, CAMK1D, YWHAH, CHST11, RRAGD, PRPF4, ACTR1B, RPL28, NR4A3, ATG16L1, ADPGK, CAPZB, TIRAP, PPIL2, KCNJ11, CASP6, NADK, SLIT1, HLCS, MED27, ADORA3, SLC31A1, NF2, XRCC2, PNPT1, FKBP5, HTR1D, INPP5D, ITGAL, GNAZ

Column: Supplementary_Data7.xlsx-Sheet1-Table_SVI_Downregulated_miRNAs
Caption: were overlapped in two groups using TargetScan Human7.2 and Funrich software 3.1.3 (Fig. 3A; **Tables SVI**)  Supporting Data
Genes (550): ARPC1A, CDC14A, SLC25A33, BCL2L13, MAGEE1, METTL2A, HUS1, KHSRP, SETDB2, TNFSF13B, MNT, CAV1, CAMK2G, HTR2C, CCL13, TRMT61B, PHLDA1, RALA, NT5C1B-RDH14, DEUP1, C20orf202, NMT1, CLDN14, CAPS, SST, FGF7, CCNT2, C3orf38, SHCBP1L, TEX9, CREB1, RNF141, ZNF99, YTHDF3, EIF1, PGAP3, COLEC12, C4orf33, ZNF22, APOBEC3A, SYT11, TPK1, NUP62CL, EPO, TRIM72, ATG12, AMBN, SEMA3E, BMX, SRGN, SAPCD1, DLX5, MCEE, ADORA2B, TRMT10B, TSLIG3A, ITGAV, CKS1B, EXTL2, FER, CCDC126, ITGA1, MDP1, IL1B, LMO3, GJA1, ARMCX2, JCHAIN, TMEM100, DNAH5, PSG1, DNAI4, MACIR, CCDC74B, PLAC8, USP37, ADA, RALB, PTGR2, B3GNT5, TMEM258, ZFAND5, GABRG2, ZBTB38, CRYBB1, H2BC9, B9D1, FLACC1, TRIM60, ASAP2, RANBP3L, MRPL16, CT47A5, MAPRE2, SLC12A1, IGSF6, TADA1, CDS1, ISL1, IL33, DHFR2, TEX26, ATRX, CCDC91, HOXB7, LAP3, RAB39B, TMEM232, SMCO3, TMEM54, POU4F1, AZI2, RNF6, ZRANB3, AJUBA, OLA1, APOL3, CHRM3, NIPSNAP2, DNM1L, TMEM144, RGS7BP, PRLR, MAPK13, CXCL11, UBE2D3, NUDT9, BEND6, GNGT1, RFK, PAGE5, ZNF257, PDE5A, ZP1, CTXN2, ZCCHC14, PRKAA2, EPS8, NABP1, POGLUT3, CYP7A1, CHCHD4, HACD3, MS4A12, RAB33B, ZBTB25, DHFR, IARS2, ZNF138, GBP1, RAB2B, UBE2G1, FGF5, ARHGAP28, ROR1, ANXA1, DGCR6, GORAB, WDR44, BRMS1L, RYR3, CCR7, UBE2K, DMRT1, PDK1, FBXO40, MYO5A, CPA6, PAGE2, HOMER2, LHX9, ERG28, CFAP20DC, PRKAB2, CDC73, PHACTR2, TTC32, DNAJB14, PMEL, HSDL1, RPGR, GPR75, TBC1D31, RAB8B, MGME1, GFPT1, LRPPRC, CHCHD3, SUCLG2, COMMD7, ACYP2, CENPK, NECAP2, NOX3, ZBTB41, MMP27, COCH, ZBTB21, ANKRD12, IFT20, ANP32E, ZNF750, CALM1, HNF4G, DTD1, CUL5, ADH7, ABHD5, RBM45, CDKN1B, CLASP2, NEGR1, ATG2B, TAS2R5, EPCIP, PCSK5, ELOC, IL22RA2, RBM7, KRT6C, MCCC2, CCDC74A, STX12, CT55, BPGM, SLC1A3, CHMP1B, DNAJC21, MEAF6, SLC25A30, DRGX, TRIQK, PBLD, APOL6, USP6NL, CPNE4, PNMA8A, DERL2, DEFB118, MEOX2, GPC5, LARP6, CCDC18, CENPL, HS3ST5, MTARC1, CHRM2, PSIP1, CALCB, HS3ST1, BDNF, RTP4, GPATCH11, TMEM106B, CCDC88A, CNOT8, ATP11C, PSMD10, ZDHHC21, SS18, CHURC1, NDC1, DNAJB4, RPE65, DNAJC28, MRPL57, RPAP3, TMEM154, GNPNAT1, SAMD12, CNFN, PTS, SERBP1, CCL18, GK5, GPR39, PANK3, RPL39, C9orf78, HIPK1, FBXO33, RRH, SLC35F3, PMCH, DEPDC1B, ZNF267, MORC1, UNG, HESX1, H2AC6, MAP1LC3B, HDX, C2orf15, ABHD3, CAP2, EOGT, ZNF667, ITPR2, DYDC2, CEP19, PRNP, ICOS, HOXA13, AKT3, TTN, KRTAP20-2, SMG1, CCL7, GPR135, NUMB, RAB3IP, UQCR11, PAGE4, FARP1, GMEB1, AGPAT1, CTNNA3, ZNF782, PIGY, RELT, ZNF239, PIN4, HIGD2B, FAM13B, NT5C1B, TMPRSS11D, LRRIQ4, CT47A12, NCKAP1, PA2G4, ELAPOR2, RSPO2, MOB1A, ZNHIT6, NKRF, THPO, SH3D19, NUP42, HIPK3, MRTFB, GJB6, HSPD1, RIPPLY1, NCKIPSD, FLRT3, SHLD2, TGFA, IZUMO3, IMPA1, ASPHD1, PPP1R9A, VWC2L, HSPH1, LSS, PITX2, PGA5, CATSPERE, INTS14, CAPNS2, MAGOHB, RAB28, DNAJC19, C1GALT1, ANKRD49, KIF4A, GLT8D2, ZNF430, OSBPL1A, KHDRBS2, DNAJC2, TNIK, RAB11A, ITGB8, AASDHPPT, UQCC6, FBLN7, OIT3, C2orf66, SELENOT, RBM28, RNF146, CEP170, KLK10, AP4E1, KYNU, CFAP126, COXFA4, ZNF24, C5orf24, CNKSR2, PLS3, MOSPD2, DAO, SLN, TTC33, MTHFD1L, MAP10, ENO4, ZBTB37, TMEM87A, SIGLEC12, TSPAN2, RDH14, CCDC112, ARV1, LTF, GREM1, ATP12A, DOK6, RNF19B, CEP152, ZNF692, DAW1, ERGIC2, IPO5, SDHAF2, SCD5, STAU1, RGS10, ADAT2, ZNF426, SH3GLB1, SNAI2, SH2D3A, PECR, LHFPL3, FAM120C, SAMD7, LRRC70, RETREG1, OIP5, TEX30, TP53RK, SMIM15, ELK3, PRPH2, IMPG1, HADHB, HIRA, HSPE1, SELENOW, NSL1, PEX5L, FA2H, KRTAP19-5, HMGA2, HBEGF, DBX2, GOLM1, PCNP, DCPH1, FAM89A, GPR137C, CABCOCO1, CCDC163, SIAH1, SELL, PRG4, ZNF397, ADAM7, KLHDC1, ELL3, MAP3K4, ERI1, GALNT1, LPGAT1, YEATS4, MTAP, MRPL30, FIRRM, THOC2, DCTN4, TOMM20, YPEL5, ID1, AS3MT, OR2L13, CHUK, PDZD8, HMGB1, UEVLD, USP1, ARF6, GTPBP4, NAV3, MYBL1, SCAF4, NODAL, PAGE2B, DYNLL1, HLA-B, ST6GALNAC3, RGS2, INIP, CCKBR, SPMIP9, NUP35, ANAPC10, CNPY2, RPL37, APOL4, KLHL2, NAP1L3, EGLN1, GTF2H3, EGR1, DST, METTL2B, APC, SLFN12L, TMEM140, PPHLN1, COX5A, SMLR1, LYRM2, HLA-DPB1, RABGAP1L, NPPA, WFDC8, AKAP19, HMGN4, GPRASP2, PTEN, CLVS1, AGBL3, POU2AF2, LIN9, ACSL4, SBNO1, GNPDA2, ZNF486, CFAP74, H4C5, C17orf100, GSDME, SPPL3, TBC1D23, CD200R1, NPY2R, ARMC1, HTN3, UNC13C, PRELID3B, MIMS2, KCTD4, ITGB6, CMKLR2, SLC24A5, MKNK1, SMIM30

Column: Supplementary_Data7.xlsx-Sheet1-Unnamed_1
Caption: were overlapped in two groups using TargetScan Human7.2 and Funrich software 3.1.3 (Fig. 3A; **Tables SVI**)  Supporting Data
Genes (204): MAP3K10, POLR2H, AMIGO1, TMEM119, ACTR1A, LIG3, SHISA7, ANKRD52, USP8, JOSD1, HSD17B8, NOVA1, RORB, ICOSLG, KCND3, P3H1, ADGRL1, CLPB, MTMR3, PCDH1, RHOF, PHF8, SLC44A1, TPRG1, PURB, EMILIN2, TNPO3, LANCL3, SPTBN2, AKAP10, IGF2BP1, KIF1B, PDF, PLEKHH3, COPZ1, TMEM178B, SLC6A4, SLC14A2, SLC4A10, SLC24A3, HNRNPK, TNRC6C, CNOT6, STOX2, ZNF689, GTF2I, LYVE1, SYNRG, AKIRIN1, FBXO28, BTBD9, TLE3, PRDM6, CFAP298, NRP2, ACAP2, SLC22A17, COG8, SNX27, ZNF695, ALKBH1, TMEM79, MAPRE1, YWHAZ, SERTAD1, DLG3, NNAT, CDK13, PDZD4, UBN2, ERBB4, NFASC, RGP1, DAAM2, WIPF3, MMP24, RNASE7, AIRE, CFAP263, TMEM183A, RUNX1T1, ZBED4, TMEM170B, NEDD4L, PTP4A1, PPARGC1B, SESN3, FRS2, PLD1, MED1, PHC1, PRUNE2, PDE4D, SNX30, NRXN1, FOSL2, ZBTB43, FAM167A, RBM27, EPHA4, PHLDA3, PEA15, BYSL, ZBTB16, VCP, TRPC3, ZBTB7B, P2RY2, BCL6, BRMS1L, ARHGAP29, PURG, THRA, ARHGAP36, BCLAF1, CTNNBL1, ARRDC3, ERI3, SLC7A6OS, KCNK5, JCAD, CASD1, MMP15, TMEM120B, ATG7, CAPZB, NFE2L1, CHD1, CENPP, FHL1, NIF3L1, ANXA11, PLPP3, LSM14B, CNNM4, CDC25A, CYTH1, ANKRD65, IER5, UNC5C, PLEKHH1, C1QTNF2, MDGA1, CTIF, UBE3A, BLCAP, PODXL, PCDH17, KLF11, CNNM2, ELOVL2, POMT2, CERS4, KDM7A, DNAJC21, NDUFB9, CELF6, ABL2, FLT1, BAZ2B, SCAMP2, GEMIN6, SCAMP5, HNRNPA1, ZDHHC22, FAM3A, HOXA11, NFIB, SLA, DFFA, JAKMIP2, SLX4IP, LHX6, HAP1, CDK14, BEND3, RNF169, ONECUT2, KMT2A, APBA1, VAT1, ZNF385B, VPS4A, BRSK1, BACE1, SERTAD4, ZNRF2, FBXO30, GPR62, ZNF275, LDLRAD3, BCL2L11, TSPAN9, ZBTB8A, KIRREL1, MYO1C, PPP6R2, ZBTB8B, NF2, USF2, TSLIG3A, SYNGAP1, PFKFB3, NACC1

Column: Supplementary_Data7.xlsx-Sheet1-Unnamed_2
Caption: were overlapped in two groups using TargetScan Human7.2 and Funrich software 3.1.3 (Fig. 3A; **Tables SVI**)  Supporting Data
Genes (408): FUT9, EMX1, ASPN, ARSD, PRRX2, DGCR2, PYGO2, NUCB1, CCL3L3, TMIGD2, HERC2, TYR, TSSK1B, SYT13, MLN, FAM120A, GJA3, BRD4, GSTM5, LRRC3, MAMSTR, SAMD11, WASF3, HHIPL2, POLD4, LIN54, DIRAS1, SUSD6, PLCZ1, FHL1, MTF2, CYB5A, ZNF37A, SCIMP, ARL15, ADRA2B, ADAMTS13, RGS11, TPT1, SP6, P2RX1, ITIH4, PGAM4, LRRC14B, TNFRSF1A, KLHDC10, ARSI, HSDL2, TPD52L3, FBXO31, TNFRSF10D, NR1H2, MRFAP1L1, SLC25A27, COPS8, SGSM2, DLX2, RSPO4, ARL10, C2CD2L, CMPK1, TXNRD3, IPO4, DND1, CALHM1, HHLA2, MRPL10, CCL4L2, TYW1B, MOB3C, MFRP, C3orf62, C9orf78, SH2D1B, CXCL13, MMP28, WASF2, CFAP90, TOR1AIP2, DOLPP1, CDK18, IGBP1, DOK4, TNNI2, PROSER2, ACVR1B, OVOL1, SEMA4D, CRTC2, GDF9, CES1, GLDN, VIPR1, LGI4, SLC2A1, SPMIP6, DUS1L, LAMB3, DDX31, GRAMD2A, DPYSL3, SLC46A3, TRIM74, LAMTOR1, CACNA1E, TFEC, ITPRIP, CCL3, TLX1, BAIAP2, CCL18, DKK2, RALB, CCKBR, UPF3A, GID8, VEGFB, IL6R, ESR2, BTBD17, CD40LG, NBPF8, TEDC2, C19orf18, AURKA, RELA, GJD4, SUSD5, HOXC8, GCNT2, CCDC191, TSFM, OPN4, SH3PXD2A, GP6, TOX4, GPR173, LGALS16, ZMAT4, SEPTIN3, TOMM40L, NADK, TOMM5, SLC6A15, CHCHD6, MYCBP2, TAGLN2, CYB561D1, CDS1, CNRIP1, LIN28B, PSTK, GNA14, NMT2, DPM2, ST6GAL1, C1orf115, CDKN2A, ZNF785, ATP6V1D, TMEM184A, CHRNA10, MICA, DELE1, DCAF4, CCNL1, PIK3CD, QTMAN, CCL3L1, FOXH1, ZNF202, F2RL3, TRIM56, NDST1, GPX3, COPS9, PHF19, KRABD5, PHYHIP, SPACA7, NMNAT3, ZNF552, SERTAD1, TOE1, THUMPD2, CCL4L1, GUCD1, CD4, CD7, IL21R, SLC6A1, RIN1, COLQ, KRT35, SNRNP200, DBNDD2, BCL7B, PRKCA, PREB, ACSM6, CCDC42, VNN2, EFEMP2, TSPAN3, ORAI2, ARF5, SMTN, CPSF4, SERPINF2, ZNF707, SERF1B, SETDB1, WBP1L, HOXA5, TSSK6, PICK1, BACH2, CCL14, SCAND1, HTATIP2, SLC16A8, MICU1, CST9, JAML, KIF7, SMYD5, IDH3G, SDHAF1, ZNF322, MIS12, GIMAP6, TCIM, RARG, FCF1, RFC5, MAP10, ADIPOQ, N4BP3, CLUH, NUP62, PSAPL1, APOF, LMAN2L, CDX2, CNTFR, NAGA, BRD9, LCOR, PTPN20, TAF1L, PRTN3, ST6GALNAC1, ZNF667, GPAT2, UBR2, JMJD7, PBXIP1, TSTD2, BSCL2, CEP85, THRSP, RMDN3, PSTPIP1, CTU1, ZNF233, PPARD, MAPKAPK3, IPO11, CPXM2, PGF, LRRC32, NAT14, N4BP2L2, NSDHL, COG5, MYCN, RPL12, DCAKD, NOSTRIN, H2AC15, SIT1, FFAR2, BOD1L2, DCTN5, SNN, LPL, MKRN2OS, CCDC142, SERINC5, MLLT6, WASHC4, NGRN, GAB3, PACSIN1, GBX1, SLC52A2, KIRREL3, FADS6, PGAM1, SLC41A3, IGFBP4, TNNI1, TEX261, ZGLP1, KBTBD11, MAB21L3, USP24, NFAM1, MOG, DNAJC9, HSPB8, BOK, PKD2L1, SORBS2, SLC5A2, USP18, TMCO5A, CSRNP1, EIF4G2, SAXO1, SERTM1, TSSC4, PRM1, TFR2, TBL1X, HDHD5, EFHD2, FLVCR2, SLC71A1, UBE2R2, TINF2, PHYKPL, DIO3, TSPAN15, DCAF4L1, IER5L, MED8, UNC13C, ZBTB47, TENT5B, RNF24, HNF1A, SLC39A8, PIP5KL1, AP5Z1, ACTMAP, GSG1L, GRAMD1C, ZBTB42, LPCAT1, NEUROD4, SLC35F2, SEMA3F, TRMT10B, ANKAR, GOLGA6L2, POU2AF1, TMIE, MYDGF, LYSMD1, CORO6, ABR, TRIM11, GALNT6, CLEC6A, KLKB1, ORC3, OGG1, GAA, TPPP, NCF1, PCTP, IFI35, CPLX2, ETNK2, PLCXD2, GP1BA, PEX6, PSG5, TARBP2, KRT34, COL8A1, EMC6, WDFY1, ARX, PSENEN, SPSB3, ZNF587B, BLOC1S6, SERF1A, MAP3K11, PKIB, YAP1, ADAD2, PIM3, RGS16, GPD2, COG2, NAA10, LMX1B, RAB11FIP1, PIF1, IL20RB, YTHDF3, SMKR1, CMTM5, IQCE, ZNF517
